Source: Rummagene, which extracts columns of genes from supplementary tables. Genes are given as human symbols even where the study used another organism, and not in the table's order.

Genes (196): ACVR1, AKR1B10, AMTN, ANKRD13A, ANXA1, APOA1, APOE, AQP7, ARHGAP18, ARHGEF2, ATG16L1, ATP6V1D, ATP7A, AVP, B4GALT6, BAP1, BCL2L1, BDNF, BIRC2, BLID, BMP2, BTG4, CALCOCO1, CAPZB, CARD11, CASP3, CAV1, CAV2, CCDC40, CCN1, CCNB1, CD1D, CD59, CD84, CDK5R1, CHMP5, CNOT6, CRIPTO, DYNLL1, E2F8, ENPP1, EPB41L4B, EPM2AIP1, EZR, FBXW4, FMN2, GCM2, GPER1, GPHRB, GRAP2, GRIN2B, GTF2H2, GTF2H3, GTF3C5, GUCY2C, GUK1, GZMH, H1-5, HAMP, HCRTR1, HDAC2, HES1, HIF1A, HOMER1, HPN, HSPA5, HSPA9, HTR7, HTT, IFNA17, IL12RB2, IL1B, IL20, IL23A, IL6, IL7, IRF4, ITGA3, ITM2A, ITSN2, JAGN1, JUP, KREMEN1, KYNU, LEF1, LGALS1, LHX8, MAPK3, MCOLN1, MFF, MRGBP, MRPL24, MYBL2, MYCL, NADK, NEXN, NFE2L1, NFKBID, NHERF1, NLRP9, NRBP1, NTRK3, OAZ2, OPRM1, OR10W1, OR1D2, OVGP1, PAK5, PALS1, PARD6B, PDLIM4, PDPK1, PIH1D1, PIK3CA, PITX1, PML, PNPLA2, POLR2L, PPP1CC, PPP1R12A, PPP3CA, PRKACG, PRKCH, PRKCI, PSAP, PSMA4, PSMC3, PSMD7, PTCH1, PTK2, PTK7, PTPN11, RAB27A, RAC1, RARG, RBMY1B, RECK, RELA, RFC3, RIN3, RLBP1, RLIM, RNASET2, RNF6, ROBO4, RPS10, RPS27A, RTEL1, RTP2, RUNX1, S100A11, SCD, SCGB1A1, SCNN1D, SEMA3E, SFXN5, SH3RF1, SLC1A5, SNAP91, SNX3, SP1, SPINK2, SPOCK3, SPRY4, SRC, SYK, SYT17, TACR1, TBP, TFRC, TICAM2, TNF, TNFAIP1, TOP1, TRIAP1, TRPV4, TRRAP, TSG101, TSPAN8, TUBA1A, TUBB2B, TYRO3, UBA52, UBB, UBE2A, URI1, USP17L2, VEGFA, VPS11, VPS13D, WNK4, WNT5A, ZC3H12A, ZC3H6, ZNF148, ZNF830
Column: bt-30-1-98-supple2.xlsx-GO_BP-Unnamed_639

Genes (199): ACOD1, ACTN2, ACVRL1, ADAM18, ADAM9, AIF1L, AIFM2, AKIRIN2, ANAPC1, ANAPC11, ANKZF1, ANXA1, APOE, APOH, APPL2, APRT, ARF4, ARHGAP12, ARID1B, ASH1L, ATG5, ATP5PB, B4GALT5, BAD, BAP1, BCL11A, BMP8A, BOC, BRWD1, C5, CALM1, CASK, CASP4, CASR, CC2D2A, CCK, CCL5, CD28, CD63, CDC6, CHMP1B, CHST3, CITED1, CUL1, CXCL8, DLL4, DTNBP1, EFL1, EIF2AK2, ELOVL5, FBXO31, FERMT3, FGFRL1, FOXP3, FUZ, GDF5, GPAM, GPRC5B, GRHL3, GTF2H3, GTF2H4, GUCY2F, H2AX, H3C7, HAUS6, HDAC2, HEG1, HEXB, HGF, HIKESHI, HIP1, HPX, HSF1, HSF4, HSP90AA1, HSPB1, HTR1A, HTT, IAPP, IFNA21, IGF1R, IL13, IL1RN, IL7R, INPP5K, INSR, ITGA2B, ITGA4, KARS1, KAT2B, KCNK2, LAMTOR3, LGALS3, LOXL2, LRIT3, LY6D, MAP3K13, MBP, MDFIC, MOV10, MOV10L1, MRPL20, MUC16, MYBPC2, MYF5, MYOCD, NFKB1, NLRP10, NOP53, NPC1L1, ODC1, OR1F1, OSM, OTUD7B, P2RX7, PAK2, PAK3, PDE4D, PDGFA, PDPK1, PHF10, PIAS4, PIK3CB, PLEKHO1, PLOD3, PLXNA4, POU3F2, PPP1R12B, PPP1R1A, PPP2R3C, PRDX2, PRKAR1A, PRKCI, PSEN1, PSG9, PSMA5, PSMC4, PSMD5, PSMD9, PTEN, PTPRD, PYCARD, RAB5C, RAB7A, RABL3, RAF1, RARS2, RASA1, RBMY1J, RBP4, REST, RFC4, RGS4, RORA, RPS11, RPS28, RUNX2, S100A10, S100A12, SCNN1G, SELENOS, SERPINA10, SERPINF1, SOCS3, SP100, SPHK1, SPP1, SS18L2, STYX, SYNJ2BP, SYP, TBXA2R, TCP1, TELO2, TGFB1, TIGAR, TMEM203, TMUB1, TNFAIP3, TNFSF12, TNRC6C, TOP2A, TSPAN6, TSPOAP1, TTBK1, TUBB6, UBB, UBC, UBE2B, UBE2K, UMOD, VIL1, VIP, WNK1, WNK3, WNT11, ZFAND5, ZNF536, ZW10
Column: bt-30-1-98-supple2.xlsx-GO_BP-Unnamed_640

Genes (199): ABCG2, ABRAXAS1, ABT1, ACTB, ADAM15, AIMP2, AQP1, AQP9, ARHGAP12, ARPIN, ATP5MC1, ATP5MC3, ATXN2, BANK1, BCL2, BMP4, BMP8A, BST2, C5AR1, CADPS, CCDC66, CCIN, CD3E, CD68, CDC20, CDC45, CDC6, CDK5R1, CEMIP, CEP192, CLEC4D, CRIPT, CXCL8, DCLK1, DERL2, DNAJB2, DNAJC3, DTL, DYNLL1, EHMT1, EIF2AK4, ERAP1, ERO1A, EYS, EZR, FBH1, FBXW7, FOXP2, FURIN, GOPC, GPR55, GRM1, GTF2H4, GUK1, H1-6, HCFC1, HDAC2, HFE, HRC, HSP90AB1, HSPA1A, HSPD1, HTR1B, IFNB1, IGFBP1, IL15, IL17RC, IL2, ITCH, ITGA4, ITGB1, JAM3, KEL, KIF2B, KISS1, LEF1, LGALS9, LILRA5, LPXN, LRFN4, LRP8, LZTS3, MAN1C1, MAP3K13, MED28, MEF2C, MESP1, MPC1, MRPL17, MSX2, MYBPC3, MYF6, NASP, NBDY, NDE1, NFKBID, NFYA, NLGN3, NLGN4X, NRG1, NUP107, OAS2, OMD, OPN1SW, OR2AE1, OR2C1, P2RX7, PAK3, PALM, PBK, PDE6A, PDGFB, PELO, PER2, PID1, PIGL, PIK3CG, PLA2G10, PLCZ1, PLK1, POU4F1, POU4F2, PPHLN1, PREX2, PRKAR1B, PRKD1, PSG11, PSMA6, PSMC4, PSMC5, PSMD10, PSMD8, PTPN1, PTPN2, PTPRF, PTPRG, RABGAP1L, RAC1, RAP1A, RECQL5, RET, RFC5, RHOA, RHOD, RILPL1, RNF8, RORB, RPS12, RPS29, RUNX2, S100A13, SCARB2, SCO1, SELENOT, SGTA, SHH, SLC3A2, SLC8A1, SOCS1, SOCS2, SPARC, SPINK7, SQSTM1, SRC, STOML2, SYT1, SYT17, TAS2R60, TCP11, TEK, TGM2, TMBIM6, TMEM176A, TMEM38B, TMEM9B, TMSB4X, TNFRSF14, TNFRSF1B, TOP2B, TPGS1, TPP2, TPTE2, TRPV1, UBA52, UBC, UBE2D1, UBE2D3, UBE2K, UBIAD1, USP9X, VDR, WDR48, WNK2, WNT3A, XBP1, XPO5, XRN1, ZNF219, ZNF639
Column: bt-30-1-98-supple2.xlsx-GO_BP-Unnamed_641

Genes (204): ABCF3, ACAA1, ADTRP, AGRN, ALG5, ARHGAP25, ARL2, ASIC5, ATP6V1F, ATP6V1H, ATP8A2, AVP, BEND3, BMP8A, BRF1, BTG2, C1QA, CACNA1I, CALM2, CASP9, CBL, CCL11, CCL2, CD33, CD38, CD74, CDC20, CDC25C, CFLAR, CFP, CH25H, CLEC1B, CNOT7, COX18, CRIM1, CSPP1, CYP7B1, DCLK1, DDRGK1, DGCR8, DMAC2, DNAJA1, DOLPP1, DTNBP1, ERRFI1, ESPN, FASLG, FBXL12, FGF18, GFI1B, GHRL, GSTO1, GZMA, H2AZ1, H4C15, HAVCR2, HCAR2, HGF, HIC1, HK1, HPS4, HRG, HSPA1B, HSPD1, HTR2A, HTT, HYAL3, IFNE, IGFBP2, IGFBP3, IHH, IL10, IL1A, IL21, IRGM, IRS1, IRS2, IST1, ITGAL, ITPKA, ITSN1, KIF3C, KIT, LARGE1, LIG4, LIN28A, LONP2, MAPK1, MBD3, MEFV, MGARP, MIS12, MIS18BP1, MT3, MTMR2, MYADM, MYH3, MYO1E, NCKAP1L, NEUROG3, NFYB, NPFF, NSFL1C, NSUN3, NUB1, NUBP1, OAS3, OGDH, OGT, OR3A1, OR4F16, OR6V1, P2RY1, PAWR, PAXBP1, PCDH15, PDE1B, PDGFA, PDGFRA, PELI2, PICK1, PIGB, PKD1, POU4F2, PPARD, PPP1R2, PPP2CB, PPP3CA, PRKAR2A, PRKCQ, PRNP, PSMA7, PSMC5, PSMC6, PSMD7, PSMD9, PTGS2, PTK2, PTPN2, PTPN6, PTPRG, PTPRS, PYCR2, PYGO2, RAB11B, RAC2, RDX, RECQL4, RET, RFX4, RHCG, RIPK2, RNF4, RORC, RPE65, RPS13, RPTOR, RTN4, RXRA, S100P, SCIN, SDR42E1, SGPL1, SHROOM3, SKIC8, SLC8A2, SMAD1, SMURF2, SOX8, SPHK2, SPI1, SRPK1, SSH1, STOML2, SYT4, TAF7, TBK1, TBPL2, TCIM, TESK1, TF, TH, TNFRSF9, TNFSF11, TOP3A, TPR, TRIM27, TRIM67, TSC1, TTC7A, UBA52, UBB, UBE2D3, UBE2E2, UBE2N, UBQLN3, UBXN1, USP9Y, VHL, VIM, VSNL1, WNK4, XRCC5, ZNF219
Column: bt-30-1-98-supple2.xlsx-GO_BP-Unnamed_642

Genes (199): ABCC6, ACTB, ACVR1B, AKAP6, ANKRD27, AP1AR, ARF4, ARG1, ARHGAP39, ATG9A, BAD, BAG5, BAK1, BCR, BMP5, BRCA2, CACNA1H, CBL, CCL19, CCL3, CCNB1, CD19, CD4, CDC42, CDNF, CELF4, CEND1, CEP192, CHMP4C, CNOT6, CNOT7, COPRS, CPNE6, CPXM1, CST7, CUL7, CXCR4, DAZ4, DHX29, EIF2S2, FFAR4, FGF23, FZD1, GAL3ST1, GMIP, GPHRB, GRM4, H1-1, H2AC13, H3C15, HAND1, HAVCR2, HELLS, HFE, HGF, HIF1A, HK2, HMGB1, HSPA1A, HSPA2, HSPA5, HTR2B, IER5, IFNG, IGFBP4, IGFBP5, IHH, IKBKG, IL10RA, IL12B, IL18, IL1B, IL23A, IL3, INAVA, INPP5K, ITCH, ITGAM, JAG2, KAT2B, KIF14, KIF5A, KMO, KMT5A, LGI1, LIMK1, LPP, MAP3K1, MAPK3, MBIP, MEIS3, MPC1, MRPS14, MSMO1, MTNR1B, MYH6, MYO5A, NARS2, NBN, NCOA5, NEK11, NFYC, NME7, NOG, NR2F2, NRG1, NRP2, NSUN2, OGG1, OR2A12, OXCT1, P2RY6, PAX5, PGC, PIP5K1A, PKD2, PML, POLR2A, POU4F3, PPARG, PPP1R3A, PPP1R7, PPP2R2A, PRKCZ, PRKN, PSMB1, PSMC6, PSMD1, PSMD10, PSMD11, PSMD9, PSMF1, PSRC1, PTK6, PTPRO, PTPRZ1, RAB7B, RAB8B, RAP1A, RARA, RBM15B, RBX1, RGN, RGS2, RLN2, RNF6, ROCK2, RPS14, RUNX1, S100A9, SEMA5B, SERPINA5, SERPINB3, SERPINF1, SH3GL2, SH3KBP1, SH3PXD2B, SHFL, SIAH1, SIGLEC10, SLC4A10, SLC8A1, SLF1, SMAD2, SMG9, SMO, SPINT1, STX11, SYNJ2BP, SYT5, TARBP2, TBC1D25, TFAP2B, TFAP4, THEMIS2, THY1, TMEM63A, TMOD4, TNF, TNFRSF11A, TNPO2, TNRC6C, TP53, TRAF2, TSC2, UBB, UBC, UBE2I, UBE2N, UBE2V1, USP26, VAMP8, VIP, WNK3, WNT1, WNT5A, YY1, ZFAT, ZPR1
Column: bt-30-1-98-supple2.xlsx-GO_BP-Unnamed_643

Genes (199): ACACA, ACTN3, ACTN4, ADAMTS1, ADGRE5, ADIPOQ, ALDH7A1, ANXA2, APAF1, APOA1, APOA2, AQP2, ATAD1, ATG5, ATM, ATP5MC2, ATP5ME, ATRN, BAD, BICDL1, BORA, BRCA1, C1QTNF12, CACNA1G, CACNA2D2, CAMSAP3, CAV1, CBLB, CBLN1, CCL21, CCL4, CCN1, CCNA1, CD36, CD44, CD5, CDC25B, CDK5R1, CEACAM1, CEMIP, CFLAR, CNTN2, CPSF1, CXXC1, DDX56, DGAT1, DHX33, EEF2K, EXOSC4, FAS, FZD4, GJC2, GRM5, GZMB, H2AC15, HAS2, HGF, HHEX, HIP1, HJURP, HOMER1, HSPA1B, HSPA9, HTR2C, ICAM2, IDI2, IFNW1, IGFBP6, IL13RA2, IL1RAP, IL1RN, IL21, IL4, ILK, ITGAV, JAK2, KCNAB1, KCTD10, KIF5C, KIFC1, LGALS7B, LIMA1, LRP1, MAP3K3, MAPK9, MBIP, METTL3, MIER1, MINK1, MTA3, MYC, MYH9, MYO18A, MYO7A, NCBP3, NHERF1, NKD2, NPAS2, NR2F2, NRP1, NTN1, NUP210L, OBSCN, OCRL, ODAD2, OGN, OR2A1, OR8D4, OXT, PARN, PAX2, PCIF1, PDC, PDE6B, PDGFB, PDPR, PF4, PFDN2, PHB1, PI15, PKM, PLAC8, PLEKHA1, POLR2B, POM121L12, PPP2CA, PRKAR2B, PRKDC, PRR7, PSAT1, PSMD1, PSMD12, PSMD2, PSMD8, PTGDR, PTK7, PTPN11, PTPRS, PTS, RAB29, RAB8B, RASL11A, RGS3, RHEB, RHOF, RIPPLY3, RMND5B, RNASEL, RNH1, RORA, RPS15, RPS6KA3, RUNX3, S100A12, SCP2, SERPINA7, SLC38A7, SLC8A3, SMAD3, SNCA, SPDL1, SPIRE1, SRGN, SSTR1, STK24, STRADA, SULF2, SUMO1, TBPL1, TFR2, TGFB1, THOC1, TIAM1, TMOD3, TNFAIP3, TNFRSF12A, TP53BP1, TRAF3, TRAPPC6A, TRAT1, TRIB3, TRIM5, TRPM4, TUBA1C, TWIST1, UBC, UBE2D1, UBE2V1, ULK1, VIPR2, VPS16, WDR33, WNK2, WNT5A, WNT7A, WRNIP1, ZC3H12A, ZEB2, ZFP36
Column: bt-30-1-98-supple2.xlsx-GO_BP-Unnamed_644

Genes (201): ACAA1, ACVR2B, ADAMTS3, AJAP1, AKAP6, AMIGO1, ANGPT4, ANTXR1, ANXA7, APC, APLN, APOA2, APP, ATF4, ATP4B, ATP5PF, BAX, BCAS3, BCL10, BCL2, BCR, BMP7, CALM3, CALR, CASP3, CBFB, CCDC28B, CCL19, CCL24, CCL3, CCL5, CCNB1, CD36, CD6, CEMIP, CEP135, CHRNA6, CLEC4A, CNOT9, CREBZF, DACT1, DISP1, DNAJC3, DRG1, DTNBP1, DUSP22, EIF4ENIF1, ENOX1, EPB41L5, F2RL3, FGF18, FOXQ1, FTMT, GNAT3, GORASP1, GSK3A, GZMM, H1-10, H2AC16, H4C15, HACD1, HACD3, HAS3, HAUS4, HAUS8, HES5, HIC1, HINT1, HSP90AB1, HSPA2, HTR1A, HTR3A, HYAL1, ICAM3, IDO1, IGBP1, IKBKB, IL12A, IL1RN, IL5, IL6, ING2, INPP5K, ITGAX, ITPR1, JUN, KIAA0319, KIT, KRAS, LRP6, MAP3K4, MAP9, MAPK7, MBD5, MBTPS2, MLEC, MLXIPL, MT3, MYEF2, MYH10, MYO9A, NOG, NOX4, NPC1, NR1H2, NR1I2, NRG1, NUDT16L1, OPHN1, OR5F1, OR6N2, OXSR1, OXT, OXTR, PAX9, PDF, PDGFRA, PDGFRB, PDPK1, PF4V1, PFN1, PIAS1, PIAS4, PIGS, PIK3R4, PKNOX1, POLR1H, POLR2C, PRB3, PRKRA, PROK2, PRRX1, PSMB2, PSMD11, PSMD13, PSMD2, PSMD3, PSMD9, PSMF1, PTGER1, PTPA, PTPN11, PTPRZ1, PUS7, RAB11A, RAB44, RAE1, RAP1B, RGS4, RIT2, ROBO4, RORB, RPS15A, RPS6KB1, RPTOR, SATB1, SCGB1A1, SECISBP2, SEMA6A, SERPINB9, SHQ1, SIAH2, SLC30A10, SLC46A2, SLC47A1, SLC6A7, SLC9A1, SMAD4, SNCG, SNX4, SPOP, SRF, SSTR2, ST8SIA5, STOX2, TARS2, TBC1D2, TCAF2, TECR, TF, TFRC, TGFA, TGFBR1, TMEM106B, TMOD2, TNFAIP6, TNNI3, TP73, TPST1, TRA2A, TRAF6, TRIM25, UBE2D2, UBE2N, UBE2V2, VANGL2, VPS4B, WARS1, WNT7A, XBP1, ZCCHC3
Column: bt-30-1-98-supple2.xlsx-GO_BP-Unnamed_645

Genes (200): ACKR3, ACTB, ADAMTS2, AKT1S1, ANOS1, ANTXR1, APOA2, APOB, ARF6, ARRB2, ARV1, ASAH2, ATAD5, ATG5, ATG9B, ATOH1, ATP1A1, ATP6V1A, BATF3, BCL6, BDKRB1, BID, CAB39, CACNA1A, CAMK1, CARD10, CASP8, CATSPERG, CAV1, CCKAR, CCL21, CCL5, CCL8, CCT3, CD38, CDA, CENPQ, COPS2, CPEB4, CRLF3, CTDSP1, CXCL8, DAZ3, DISP3, DLG5, DNAJC1, EHD4, ELP6, ERO1A, FCN3, FEZF1, FFAR4, FGF17, FOXP3, G6PC3, GBF1, GPR68, GSK3B, H1-0, H2AC6, H3C15, HAND2, HAPLN4, HBB, HCLS1, HERC2, HHEX, HIF1A, HK3, HLA-G, HP, HSPB2, HTR1B, ICAM1, IGF1, IL12B, IL1A, IL2, IL6, ING1, INS, IRAG2, ITGB1, ITPR2, KCNK17, KIDINS220, KRT8, LACRT, LRIG2, MACROH2A1, MAP3K5, MAPK8, MAPKAP1, MPDU1, MRM2, MTR, MYH11, NEURL1, NOP10, NOX4, NPRL3, NR1H2, NRG1, NUDT15, OCRL, OFD1, OPHN1, OR1J1, OR5AP2, OR6K2, ORMDL1, OTC, P2RX3, PAK1, PARD6A, PCBP2, PCBP3, PCNP, PDGFC, PDGFRB, PDK1, PFKP, PFN2, PHF23, PIGR, PLCD1, POLR2D, POU3F2, PPM1A, PPP1R11, PPP1R3C, PPP2R5A, PRKCB, PSMB3, PSMD12, PSMD3, PSME1, PTCH1, PTGDR, PTGER2, PTPRC, PYCR2, RAB29, RAD1, RAN, RAP2B, RAPGEF2, RBPJ, RC3H2, RELA, RMND5A, ROBO1, RORC, RPS16, RPS6KA5, RRN3, SERPINA10, SERPINB3, SLC25A27, SLC7A1, SLC9A2, SLITRK6, SMURF1, SNAI2, SNAP23, SNX25, SOCS1, SOX6, SP5, SPHK1, SRPK2, SSTR3, STK26, STK31, SUMO1, TAOK3, TFR2, TGFB1, TH, TMCO6, TMEM203, TNFRSF1A, TNFSF15, TP63, TPT1, TSG101, TTBK1, UBA52, UBE2D3, UBE2V1, UNC79, VAMP3, VAV1, WASL, WNT16, WNT3A, WNT5A, WNT7B, ZFP14, ZP3
Column: bt-30-1-98-supple2.xlsx-GO_BP-Unnamed_646

Genes (204): A1CF, ABCB4, ABCG2, ABT1, ABTB1, ACKR4, ADGRB1, AFAP1L2, ALDH7A1, ALS2, ANK1, ANXA1, ANXA11, APOA1, APOA4, APOBEC1, APOE, AQP1, ATP5F1A, ATXN3L, AVPI1, BAG4, BCAR1, BCL3, BNIP3L, BRDT, CACNA1C, CASP9, CAV1, CAV3, CCL1, CCL19, CCL8, CCNP, CD38, CEP295, CEP41, CER1, CPLANE2, CROCC, CX3CL1, DAZ2, DDX18, DDX41, DERL2, DNAAF2, DYNC2LI1, EIPR1, EXOSC3, FBXL17, FEV, FGF16, FIS1, GRN, GSTP1, H2AC4, H2BC11, HAP1, HCFC1, HCN2, HHEX, HIP1, HMGB1, HPN, HSP90AA1, HSP90B1, HTR2A, HTT, ICAM1, IL12RB2, IL1B, IL1R2, IL20, IL4R, IL6R, ING2, INPP5D, IST1, ITGB2, ITPR3, KCNA1, KITLG, KLHL25, KRT9, LIPT1, LRP1, LSAMP, LTBP4, MACROH2A2, MAFA, MAGI2, MAP2K1, MBOAT7, MED20, MYCL, MYDGF, MYL2, NAPA, NCK2, NDEL1, NEK2, NEUROD1, NEUROD2, NKX3-2, NLRP9, NME7, NT5C1B, NUMBL, NUPR2, OR1B1, OR2T7, OR52L1, ORMDL3, OXA1L, OXR1, P2RX4, PDE3B, PDE5A, PDK3, PENK, PGGT1B, PHB1, PHLDB2, PIK3C3, PLCG1, PLET1, PLXNA3, POLE3, POLR2E, POU4F1, POU5F1, PPM1G, PPP2R5D, PPP3CA, PRF1, PRKCD, PRUNE1, PSEN1, PSMB4, PSMD10, PSMD13, PSMD4, PSME2, PSMF1, PTBP2, PTGER3, PTGER4, PTH, PTPRA, RANBP2, RELB, RNF20, ROCK1, RPS17, RSPH1, RTN4, RXRA, RYR2, SDC1, SEMA4C, SERPINE1, SETD3, SGPL1, SIGLEC1, SLC26A4, SLC40A1, SLC7A2, SLC9A3, SMAD5, SNAP29, SOCS3, TERT, TFRC, TGFB2, TGIF2, TGM2, THRA, TMBIM6, TMEM59, TNFRSF1B, TNFSF13, TNPO1, TRIM11, TSN, UBB, UBE2N, UCHL1, UCHL5, UFD1, UNC5C, USP44, USP46, VCAM1, VDR, VPS28, WDR48, WDR73, WNT10B, WNT3A, YOD1, ZACN, ZBTB48, ZFP36L1, ZNF830
Column: bt-30-1-98-supple2.xlsx-GO_BP-Unnamed_647

Genes (201): AARSD1, ACTB, ACVR1, ADGRE2, AHI1, AKR1C3, AKT1S1, ALG6, AMOTL2, ANXA1, APOH, AREG, ARID4A, ATP5MF, ATP6V1B1, ATP6V1G1, BAG6, BBS2, BIK, BMP8A, BRSK1, C3AR1, CACNA1D, CADPS2, CASQ1, CCL2, CCL21, CCNA2, CEP19, CEP76, CHD8, CHMP3, CHRAC1, CLTRN, COQ10A, CYTH3, DOCK8, DPH5, DYRK3, EXOSC3, FADS2, FBXW7, FERMT1, FEZF1, FIG4, FZD5, GAB2, GDF15, GMFG, GSTO1, GTF2H1, GTF2H2C, H2AC17, HAUS3, HCLS1, HIF1A, HLA-G, HMGB1, HMGCR, HPR, HSD17B10, HSP90AB1, HTR2A, HTR2B, IGF1R, IL10, IL13, IL2, IL38, IL5, IL6ST, INHA, INSIG1, IQGAP1, IRS2, ISLR2, ITGB3, JCAD, JPH3, KCNA1, KIF20B, KNL1, KRIT1, KRT19, LBH, LEF1, LIN7A, LTA4H, LTF, MAP2K5, METTL3, MGST2, MRPS25, MYH10, MYO1C, NAV3, NEUROD1, NEUROG1, NF1, NKX1-2, NLRP10, NOP53, NR1D1, OGFOD1, OR13H1, OR2AG2, OR2L5, OSBP, OVGP1, P2RX1, P2RX7, PAK1, PAK2, PAPSS2, PDGFRA, PDLIM7, PDPK1, PDZK1, PF4, PHB1, PHF1, PIK3CA, PINK1, POLR2F, POU4F2, PPARG, PPME1, PPP1R3D, PPP3CB, PRG2, PRIM1, PRKCE, PRKX, PROK2, PSEN2, PSMB5, PSMD11, PSMD5, PSME1, PTHLH, PTK6, PTPRE, PTPRJ, RAB43, RAC1, RGCC, RHOA, RIMS2, RIPK2, RNASE2, RNF6, RORA, RPS18, RPS6KB1, RUNX1, RXRB, S100A1, SACK1H, SDC1, SDC2, SEMA5A, SERPINF2, SLC44A2, SLC8A2, SLC9A5, SLIT2, SMAD6, SORL1, SOX2, STAT1, STAT5B, STRADB, SYT8, TBX4, TERF1, TGFB1, TGFB3, TGFBR2, THRB, TIPIN, TNR, TP63, TPGS1, TRIAP1, TSLP, TSPO, TTC3, UBAC2, UBC, UBE2K, UBE2V1, ULK4, UNG, UQCR10, USP42, VANGL2, VEGFA, WASL, WDPCP, WNT11, ZBTB7B
Column: bt-30-1-98-supple2.xlsx-GO_BP-Unnamed_648

Genes (202): ABR, ACVR1B, ACVR2A, ADIPOQ, AKAP6, APEH, APOE, AQP3, ARRB1, ATP5F1B, ATP5MC3, B4GALT6, BBS4, BCAM, BCAR1, BSX, C3, CAB39, CACNA1E, CACNA1H, CASR, CBFA2T3, CCDC40, CCL3, CCNF, CD40, CLEC4D, COL20A1, CUEDC2, CUL3, CXCL11, CXCL14, CYP7B1, CYTH1, DRAXIN, DSE, EIF2AK2, EIF5A2, ENTPD5, EXOSC1, EZR, F2RL3, FASLG, FOXH1, FXR1, GAL, GALNT16, GPIHBP1, GTF2H2, H2AC18, HAGH, HCK, HDAC1, HINT1, HMGB1, HMGB2, HMMR, HMOX1, HSD17B10, HSPD1, HTR2C, ICA1, IGF2, IHH, IL6, IL9, ILK, IMPACT, INHBA, IRAK4, IRF8, ITK, ITM2C, JADE1, JPH2, KCNA2, KCNIP3, KIRREL1, KLF7, KLHL6, LAG3, LGMN, LHX2, LOXL3, LTA, MAD2L1BP, MAGED1, MIF, MKS1, MYOC, NCK2, NCOA1, NEUROG1, NF1, NF2, NHERF1, NRP2, NUP107, OR2G3, P2RX1, P2RX7, P2RY1, P2RY6, PAK3, PARL, PARP11, PDE6B, PDGFA, PDGFB, PDX1, PF4V1, PICALM, PIGA, PIK3CB, PINX1, PLXNA2, PNPO, POLR2G, POU4F3, PPP4R4, PRIM2, PRKACA, PRKAG2, PRKCG, PROP1, PSMB6, PSMD12, PSMD6, PSMD7, PSME2, PTEN, PTGER4, PTGS2, PTK7, PTN, PTPRN, PTPRZ1, RAC3, RBBP4, REEP1, RNASE3, RNF208, RNF8, ROBO1, RPS19, RPS3, RXFP4, RXRA, RXRG, S100A8, SDC1, SDC4, SERPINI1, SHISA6, SKAP1, SLC11A1, SLC25A3, SLC8A1, SMAD7, SNAP23, SOX18, SOX9, SP100, SPAG16, STAB2, STAT3, STC1, STRADB, STYXL1, SUMO1, SYNGAP1, SYT7, SYVN1, TAF9B, TCTN1, TENT5C, TERF2, TGFBR1, THBS1, THY1, TIAL1, TMSB15B, TNFSF14, TP53, TRPC1, TUBGCP6, TWIST1, UBE2G2, ULK2, USP1, USP46, VHL, VIM, VRK3, VSTM5, WASHC5, WNT9A, WNT9B, ZBTB48, ZDHHC8, ZFHX3, ZNRF3
Column: bt-30-1-98-supple2.xlsx-GO_BP-Unnamed_649

Genes (201): ABHD4, ABLIM2, ACTA1, ACTG1, ACVR1, ADAMTS12, ALKBH5, ANGPTL4, ANKRD53, APP, APPL2, ARF1, ASIC5, ATG5, ATP1A2, ATP6V1A, ATP6V1B2, ATP6V1H, AURKA, AURKAIP1, B4GALT5, BAX, BCL6, BMERB1, BMP15, CALR, CASP1, CAT, CBFB, CCL4, CD47, CDC20, CELF4, CFAP73, CIP2A, COL25A1, CPEB1, CPNE6, CREB3L3, CRIM1, CXCL10, CXCR1, DMRT3, DNAJC3, DOCK7, EHD4, EPB41L5, ESYT2, EZR, FADS2, FAT4, FERMT1, FEZF2, FOXH1, FURIN, GDF3, GGPS1, GJC3, GRIN2A, GTF2H3, H2AC20, HADHA, HARS1, HCLS1, HDAC2, HLF, HMGB1, HMGCR, HNRNPK, HRG, HSPE1, HTR3A, IAPP, ICAM1, IFT20, IGFBP3, IL11, IL15, IL19, IL1B, IL23A, IL2RB, ING2, ITGA6, ITGB1BP1, ITPKB, KCNA3, KIF20B, KIF3B, LACRT, LATS1, LRRC7, LTF, LY9, MAP3K21, MAP3K9, MDC1, MYO7A, NFATC4, NFE2L1, NPFF, NR4A1, NRP1, ONECUT3, OR2G2, OR52B6, OR8U8, OTUB1, OTUD5, P2RX6, P2RX7, PAM, PAM16, PDE6D, PEA15, PEBP1, PELI2, PGLYRP1, PIK3CA, PIK3CD, PIP4K2A, PJA2, PML, PPIL1, PPP1R12A, PRKACB, PRKN, PROX1, PSEN1, PSMB7, PSMD13, PSMD7, PSMD8, PTCH1, PTGER4, PTGFR, RAB7B, RAP1A, RBBP7, RNF26, ROBO2, RPL5, RPS20, RPS6KA3, RPS7, RTEL1, RXRB, S100A7, SAA1, SDC4, SDCBP, SELENOS, SEMA3E, SEMA4C, SERPINA6, SIGLEC5, SKOR1, SKP1, SLC12A1, SLC2A4, SLC30A1, SLC8A3, SMAD2, SMAD9, SMPD3, SPATA31A6, SPN, SPTBN1, STIM1, STING1, SYNJ1, TESK1, TESMIN, TGFBR2, TMEM106B, TMEM231, TNFRSF19, TNFSF13, TNFSF4, TNNI3, TPR, TRAF3, TRARG1, TRPC3, TRPC7, TSPAN8, UBA52, UBE2V2, UBN1, UCN, UIMC1, UQCC1, USP48, UVRAG, VPS9D1, VRK2, WDR19, WNT4, WT1, XCL1, ZNF580
Column: bt-30-1-98-supple2.xlsx-GO_BP-Unnamed_650

Genes (193): ABCB4, ABITRAM, ANK2, APC, APOA2, APOB, APP, ARHGAP24, ARHGAP44, ARHGEF10, ARMCX3, ATAD2B, ATP6V0C, ATP7A, ATP8B1, BAD, BDH2, BRF2, CASQ2, CCL5, CCNB2, CCND3, CCP110, CD36, CD44, CD53, CD9, CEP135, CEP97, CFAP74, CILP, CNOT7, CREG1, CX3CL1, CXCR2, CYP7B1, DAZ4, DHX58, DNAAF19, DNAJB1, EHD3, FIBP, FOXA1, FURIN, GDF5, GHRL, GPAM, GPRC5D, GRIN2C, GTF2H4, HADHB, HCAR2, HES3, HES4, HEXB, HMGB1, HMGCR, HMOX1, HRAS, HS2ST1, HTRA1, HTT, HYAL2, ICAM2, IGFBP4, IKBKE, IL12A, IL18, IL1RAP, IL4, INHBA, INPP5K, INS, IRF4, ITLN1, ITPR1, JCHAIN, KCNA4, KCNH7, LACRT, LAMTOR1, LEF1, LIMS2, LY9, LYN, MAP3K10, MAPT, MARCO, MED1, MVP, MYOC, NAPB, NFATC1, NFIB, NFKBID, NKX3-1, NLRP10, NOG, NRROS, NUBP1, ODAD2, OR2AT4, OR2C3, OR8U9, OTOF, OTULIN, P3H2, PAFAH1B1, PAH, PAIP2, PARD6B, PAX6, PAX7, PCYT1B, PDGFRA, PDK2, PDK3, PDP2, PELI1, PHC3, PIK3CB, PIK3R1, PINK1, PLAA, PLAUR, PLCH2, PLEKHO1, POLR1H, POLR2H, POMT2, PRKAA1, PRKCI, PSMB8, PSMD8, PSMD9, PTEN, PTGIR, PURB, PYGO2, RAP2A, RBM4, RCC1L, RHBDD1, ROCK1, ROGDI, RPL11, RPS19, RPS21, RRAS, RXRG, S100A8, SCN1B, SDCBP, SEL1L, SEMA6A, SERPINA9, SERPINH1, SLC12A2, SLC9A1, SMAD3, SOCS2, SPATA31D4, SPIRE2, SPTA1, SQSTM1, SRC, STK11, STK4, TAOK2, TEX11, TFAP2B, THBS1, TMF1, TMPRSS2, TNFSF9, TP63, TPT1, TRAF6, TREML1, TRIM39, TRPC4, UBB, UBE3A, UFD1, VCP, VLDLR, VPS36, WFDC1, WNT5A, XBP1, XDH, YTHDF1, ZP3
Column: bt-30-1-98-supple2.xlsx-GO_BP-Unnamed_651

Genes (199): ADGRG1, ANK3, ANO9, APAF1, APOA1, APOA4, AQP1, ATF1, ATP5ME, ATP6V1B1, AURKC, BAD, BCR, BEND3, BIRC2, BLOC1S3, BPY2, BRIX1, C3, C3AR1, CACNB2, CALM1, CARD10, CARS1, CCL8, CCN1, CCNB1IP1, CD180, CD300E, CDK5R1, CDON, CELSR1, CERS2, CLDN1, CLIC3, CLTRN, CTDP1, CUL4A, CXCL12, CYP26B1, DDX60, DGKI, DHX33, DIXDC1, EHD2, ELP3, ESPL1, FBLIM1, FFAR4, FKBP7, G0S2, GAL3ST2, GGPS1, GTF2H2C_2, H2BC13, H4C9, HADH, HCAR2, HDAC1, HDAC7, HERPUD1, HIF1A, HMGB2, HMOX1, HMOX2, HPX, HRC, HSP90B1, IDO1, IFT140, IL12B, IL17RC, IL18R1, IL1RN, IL6, INHBB, INPP5D, IRS1, IRX4, ITGA8, ITPR2, KAT14, KCNA5, KMT2C, LCE1D, LRRC14, LUC7L, LYZL6, MAP3K11, MAVS, MCPH1, MICAL2, MORF4L2, MTMR2, MZB1, NAPB, NCK1, NDRG2, NFATC2, NKX2-2, NOX5, NTN1, NTNG2, NUMB, OR10A2, OR5V1, OR9G9, PCSK6, PDK3, PFDN2, PHIP, PHLDB2, PIGL, PIK3R2, PILRB, PIM1, PIWIL1, PLCG2, POLR2I, POU1F1, PRAMEF12, PRKAA2, PRKCQ, PRLR, PRRX1, PSMA1, PSMB9, PSMD10, PSMD9, PSME1, PTPN6, PXN, RAB7B, RAC3, RARA, RHOG, RIPK1, RPLP1, RPS23, RPS27A, RYK, RYR1, RYR2, S100B, SCGB1A1, SCN4B, SDC3, SEMA5A, SERPINB7, SERPINE2, SERPINF1, SETD2, SF1, SHTN1, SKP2, SLC12A3, SLC17A9, SLC18A3, SLC25A27, SLC30A10, SLC9A2, SLIT2, SMAD4, SOX7, SOX8, SPATA31D3, SPIRE2, SRC, SRI, SS18L2, SSH3, STK11, SUMO1, TAF9B, TCTN1, TFAP4, THY1, TMLHE, TNFAIP6, TNFRSF14, TRADD, TRMT10C, TRPC5, TRPV1, TWF1, UBC, UBQLN3, UBXN1, UMODL1, UPF1, UQCC2, URAD, VWC2, WAC, WAS, WNT7A, XDH, YWHAZ, ZDHHC7
Column: bt-30-1-98-supple2.xlsx-GO_BP-Unnamed_652

Genes (201): ABCC8, ADGRG1, AFDN, AGRN, AKAP6, APLN, APP, AR, ARRB2, ATP5PF, ATP6V0A4, ATP6V1C1, ATP8A2, AXIN2, BBS2, BDNF, BSG, C14orf39, C1QL4, C1RL, C3AR1, C5, CA1, CACNA1G, CASP4, CCL13, CCNE1, CDA, CDK5RAP2, CDY1, CEP295, CEP57, CFI, CHD7, CNOT3, CPNE5, CTC1, CUL3, DACT1, EFL1, ENPP2, FOXA1, FOXP3, FRMD7, FZD3, GPAM, GRHL3, GRID2, GUCY2C, H2BC15, HAL, HCAR2, HDAC2, HDAC9, HELT, HEPH, HES5, HGF, HMGB3, HMX2, HRAS, HSF1, HSP90B1, HTR2A, ICAM1, ICAM3, IL10, IL13, IL2, IL38, IL6ST, INHBA, INPPL1, INS, IQGAP1, ITLN1, ITPR3, KCNA6, KLF13, LARGE1, LHX2, LYN, MAS1, MICAL2, MICALL1, MIS18BP1, MRPS22, MYO1G, NAGLU, NDUFA13, NEB, NFATC3, NIN, NKX3-1, NOD2, NOP53, NR1H2, NR2F2, NSD2, NSDHL, OGFOD1, OR2B2, OR6C2, PAFAH1B1, PAX8, PDGFRB, PDK4, PFN1, PHEX, PHPT1, PIGB, PIK3CD, PIK3R4, PLA2G1B, PLA2G3, PLEKHA3, PLXNA4, PNPLA8, PODXL, POLR2J, POU2F1, PPM1F, PRAMEF8, PREX1, PRKACB, PRKCZ, PRMT1, PRNP, PSAT1, PSEN1, PSMB10, PSMD11, PSME2, PTH, PUM1, RAF1, RARA, RARB, RIPK1, RIPK2, RIPOR2, RNF128, RPS2, RPS24, RYR2, S100A1, SAFB, SCART1, SCN5A, SELP, SEMA7A, SESN2, SH2D2A, SHMT1, SLC12A4, SLC4A7, SLC9A3, SLITRK2, SMURF1, SOCS1, SOCS6, SPATA31D1, SPTLC2, SREBF1, SRF, STX18, STX8, SYT7, TACSTD2, TAS2R42, TBC1D22B, TBCCD1, TENT5A, THADA, TIAM1, TMEM119, TNP1, TRADD, TRIAP1, TRIM27, TRIM41, TRNAU1AP, TRPC6, TTYH1, UBA1, UBA52, UBE2Z, UCHL1, ULK4, USP47, VANGL2, VPS25, WFS1, WNT7B, XPO5, ZBTB16, ZC3HAV1, ZFP36, ZMIZ1, ZP4, ZRANB1
Column: bt-30-1-98-supple2.xlsx-GO_BP-Unnamed_653

Genes (199): ACOT1, ACTB, ANO9, ANXA4, AP3B1, APAF1, APPL2, ARHGAP35, ARHGEF7, ATP6V1A, ATP6V1B2, ATP6V1E1, BAAT, BAD, BBS4, BICD1, BIRC2, BIRC3, BMP8A, BSN, C5AR1, CACNG7, CASP5, CAV1, CD1D, CD79A, CD83, CD84, CDKL3, CHD7, CHMP6, CLDN10, CLSTN2, CNOT4, CPNE6, CRADD, CXXC1, DBF4B, DDX51, DHFR, DRG1, DYNLL1, EBAG9, ENPP1, ERRFI1, FADD, FASLG, FFAR4, FOXA2, FZD7, GBA2, GDF15, GRXCR1, GSKIP, GUCY2D, GUCY2F, H1-0, H2BC14, HARS1, HAVCR2, HDAC4, HHEX, HIP1R, HJURP, HMGN1, HNRNPU, HRC, HTR2B, ICAM4, IFI16, IFT122, IL11, IL15, IL1R2, IL7, INHBB, INPPL1, INSM1, ISL1, ISLR2, IZUMO1R, JAG2, JMJD8, KCNJ10, KNTC1, LAMTOR2, LCMT2, MAP3K20, MAX, MCUR1, MIER2, MMP15, MUL1, MYPN, NAP1L2, NDUFS7, NFATC4, NHP2, NKX3-2, NKX6-1, NLGN2, NOG, NSD2, OR12D3, OR6C4, PAFAH1B2, PDPK1, PFN2, PGS1, PIK3R1, PLEK, PLOD3, POLR2K, PPP1CA, PPP1R9A, PRAMEF17, PRKDC, PRKN, PROC, PSAPL1, PSMA1, PSMA2, PSMC1, PSMD10, PTBP1, PTEN, PTK2, PTPRC, QRICH1, RAB20, RAE1, RAG1, RARB, RBM22, RBM4B, RDH8, RGN, RIPK1, RIPOR2, RPS25, RPS3, RTRAF, RYR3, S100A7, S100A8, S100A9, SCD, SCGB1A1, SCP2, SELL, SEMA3E, SEMA4G, SERPINE1, SF3B6, SH2D1A, SHMT2, SIDT2, SLC13A1, SLC24A3, SLC4A8, SLC9A5, SLK, SMAD6, SMARCC1, SNAP25, SREBF2, STARD13, STEAP3, SV2A, SYCP1, SYK, TAF11L2, TAOK3, TECR, TFPI, TLR3, TLR7, TMEM119, TNP2, TRIM25, TRIP13, TRPC1, TRPM2, TTC21B, TUG1, UBA7, UBASH3A, UBB, VARS2, VAV1, VMA22, WDPCP, WNT1, XDH, ZACN, ZBTB17, ZBTB7B, ZFP36L1, ZWILCH
Column: bt-30-1-98-supple2.xlsx-GO_BP-Unnamed_654

Genes (197): ABCB1, ACOT6, AIMP1, ANKRD13D, APBB1, ARF4, ATF4, ATP2C2, ATP6V0C, ATP6V0E1, BAIAP3, BGLAP, BIRC3, BNIP1, BRAF, BRINP3, CASK, CCP110, CD151, CD320, CD38, CD79B, CDC50A, CFAP20, CKAP5, CLEC4G, CNOT7, CRADD, CREB3L1, CTR9, CXCL10, CXCL6, DDR1, DDRGK1, DNAJB2, DRC2, DYNC2H1, ECRG4, EIF2A, ENPP2, ERBIN, FAM20B, FBH1, FEZF1, FEZF2, FOXA3, FZD5, GBA3, GDF6, GGH, GNB4, H1-2, H4C1, H4C15, HAGH, HDAC4, HDC, HELT, HHEX, HIF1A, HMGA1, HNRNPA1, HPX, HRG, HRK, HTR3A, IFI27, IFT52, IKBKG, IL10, IL13, IL18, IL3, IL7R, INSR, IRF8, IRS2, ITGA1, IWS1, JAK2, JHY, KCNA7, KCNK18, KIDINS220, KIF9, KLF4, LDHC, LILRA5, LOC102724197, LY6G6D, LYZ, LZTS3, MAP3K13, MBNL3, MCM7, METTL17, MKKS, MMP16, MRNIP, MYO19, NCKAP1L, NEDD9, NELFA, NEXN, NFE2L2, NLK, NLRX1, NME2, NOTCH1, NPLOC4, NRXN3, NUP210L, OR8S1, PAFAH1B3, PALMD, PAX2, PCBD1, PDGFB, PDPK1, PELI2, PENK, PHF1, PIK3CG, PITPNA, PIWIL2, PLCG1, PLEKHG5, POLR2L, POU3F3, PPP1R9B, PRKACA, PROP1, PRR5, PSMA2, PSMA3, PSMC2, PSMD12, PTAFR, PTEN, PTGES, PTH1R, PTN, PTPRN, PTPRR, RAG2, RARS2, RELL1, RGN, RHOT1, RIOK3, RMND1, RPS26, RPS7, S100A8, S100A9, S100B, SALL1, SCARB1, SCT, SELP, SEMA5A, SEMA7A, SEMG1, SERPINB2, SERPINF2, SGPL1, SH3GLB1, SLC11A1, SLC15A1, SLIT2, SMAD7, SOX18, SPCS1, SPTBN4, STAT5B, STXBP5L, TBC1D10A, TBXT, TGFB2, TLR4, TNFRSF12A, TNFRSF18, TOP2A, TRIM26, TRPC3, TRPV4, TSC2, TTPA, TYW1, UBC, UBE2A, UBR5, UVRAG, VEZF1, WNT5A, WRN, WWOX
Column: bt-30-1-98-supple2.xlsx-GO_BP-Unnamed_655

Genes (197): ABHD17B, ADI1, ADIPOQ, ALKAL1, ANXA5, AP1AR, APBB2, APOA2, ARID4B, ASIC1, ATP6V1C1, ATP6V1G1, ATRAID, BANK1, BAX, BCL2, BRINP3, BTG2, C5AR1, CCAR2, CCL1, CCL2, CD4, CD9, CDC14B, CDH23, CEP192, CEP290, CFB, CHRNA6, CHST1, COQ8B, CPLX4, CPNE3, CRTAC1, CXCL12, CXCR2, DACT1, DAZ3, DLGAP5, DNAJA1, DPP10, EEF2K, EIF2B4, ELOVL1, ENTPD2, EPB41L5, FAM50A, FAS, FBXW7, FCHSD2, FMNL3, FOXJ2, G6PC2, GAL3ST1, GPRC5B, GRIK2, H1-3, H4C4, HARS1, HDLBP, HIF1A, HIP1, HNF4A, HNRNPA2B1, HRAS, HSPA1A, HYAL2, ID1, ID2, IFI35, IGL, IL12B, IL13RA2, IL36R, IL6, ILK, INAVA, INS, INSRR, IST1, ITGA3, JAK3, KANSL3, KCNA10, KCNQ4, KEL, KLF5, LEP, LGI1, LGMN, LHX1, LINGO1, LRSAM1, MAGEL2, MAML1, MAP3K12, MAPK1, MBIP, MDM2, MMP17, MTSS1, MYOCD, NBL1, NEFM, NFIB, NODAL, NOTCH2, NPHS2, NPLOC4, NR2C2, NR4A1, OR6S1, PADI3, PAFAH2, PAK2, PAX3, PCBP2, PCNA, PDX1, PELI1, PHB1, PHF2, PIP5K1A, PKD1, PLA2G5, PLAA, PLCE1, PLCG2, PLEKHN1, PLXNA1, POLR3B, POU1F1, PPP1R15B, PRKAA1, PRMT1, PSMA3, PSMA4, PSMC3, PSMD13, PTEN, PTK2, PURA, PYCARD, QDPR, RAB7A, RARA, RIMS2, RNF113A, RPS27, RPS27A, RTP3, S100A9, SAFB, SCN1B, SEMA4A, SEMA4C, SLC12A1, SLC12A5, SLC12A6, SLC15A2, SNCA, SOCS3, SORBS2, SPC25, STAC, STK10, STK16, STRA6, SUFU, SUMO2, SYVN1, TAC1, TAOK1, TCF7L1, TESPA1, THBS1, TLR8, TMBIM1, TNF, TNFSF12, TNFSF14, TNFSF4, TRPC4, TSG101, UBE2A, UBE2B, VCP, VNN1, VPS37B, VPS4B, VTCN1, WNT10B, WNT4, XPA, XRCC5, XYLB
Column: bt-30-1-98-supple2.xlsx-GO_BP-Unnamed_656

Genes (194): ABITRAM, ADGRB1, AJUBA, ANGPT4, ANGPTL4, ANKRD27, APC, APOA4, AQP1, ATAT1, ATP5F1B, ATP6V1B1, AZU1, BCL2A1, BDNF, BGLAP, BNIP3, CAPZA3, CAV2, CCL2, CCL3, CCR2, CCT3, CD27, CD274, CD40, CDC14A, CDC42BPA, CDK1, CDK12, CEACAM1, CEP63, CKAP5, CPLANE2, CPNE3, CUL4B, CUL7, CXCR4, DAZ2, DDIT4, DERL2, DLL4, EAF2, ECHDC2, EIF2B3, ELMO1, ENTPD3, FAM111A, FZD5, GFPT2, GOSR1, GPRC5B, GSDMD, H1-4, H4C6, HAS1, HES1, HGD, HMX2, HNRNPC, HSPA1A, HSPA1B, ID2, IFIT2, IFT81, IGLL1, IKBKB, IL18R1, IL7, ILF2, IMPG1, ING2, INPPL1, IRAK1, ITGA8, ITGAV, JUN, KCNB1, KCTD17, KIF5A, KLF4, KLHL10, L1CAM, LEPR, LIF, LIN7B, LIPK, LRP8, LRRC7, MAGEA1, MAP1S, MAPK3, MEF2C, MNAT1, MRPL14, MTDH, NALF1, NCAM1, NDUFAF7, NEFH, NENF, NEURL1, NFKB1, NOTCH1, NPAT, NRXN1, OR6F1, OVOL2, PAX2, PAX6, PAX8, PDPK1, PDX1, PEX26, PGF, PIAS4, PIK3C2A, PIK3R1, PKD2, PLD2, PLEKHG5, PLP2, PLXNA2, POLDIP3, POLR3E, PPP1R10, PPP3CA, PRKAR2B, PRMT1, PSMA4, PSMA5, PSMC4, PSMD11, PSME1, PTCD3, PTGFR, PTN, PTPN11, PTX3, RAB13, RARG, REG1A, RHOBTB1, RLIM, ROBO4, RPRD1B, RPS27A, S100A11, SAT1, SCGB3A1, SCO2, SELENOT, SESTD1, SFRP1, SHTN1, SLC12A2, SLC17A1, SLC28A3, SLC35D3, SLC6A19, SNX3, SOX8, SPG21, SPTLC2, STAP2, STING1, STOML2, STXBP1, TAF4B, TAL1, TAS1R3, THY1, TMSB4Y, TNFAIP3, TNFSF10, TRPC5, TSLP, TUB, UBE2B, UBE2D1, UCHL5, UCN2, ULK2, VDAC1, VRK3, WASF1, WDR35, WNT3A, WT1, XPC, YEATS2, ZEB2, ZFP36L1, ZP3
Column: bt-30-1-98-supple2.xlsx-GO_BP-Unnamed_657

Paper: PMC8724844 (part 113 of 138)
